Gene lists read by software from the paper's tables and supplementary files (Rummagene). Names were converted to human gene symbols, whatever the organism studied; row order is not kept.

Genes (10): IL6, IL18, GCLM, NQO1, TNF, GAPDH, GSTP1, NLRP3, HMOX1, MRC1
Column: Table_1.docx-0-Gene
Caption: purchased from Biochrom (Berlin, Germany). All the antibodies used in experiments are given in **Supplementary Table 1**  Click here for additional data file

Paper: PMC6615259
